Paper: PMC6427019
Source: Rummagene, which extracts columns of genes from supplementary tables. Genes are given as human symbols even where the study used another organism, and not in the table's order.

Column: 41419_2019_1514_MOESM2_ESM.docx-1-Gene_symbol
Caption: of patients in the HBV-GN, HBV-positive, and -negative primary glomerulonephritis (PGN) groups (Supplementary Table **S1**)  Supplementary Tables
Genes (30): KCNAB2, SOCS2, DKK1, SGSM2, CDK18, BMP4, ENTPD8, SMURF2, NSDHL, TJP3, ADM, HAS3, PHLDB2, TNFAIP3, SMAD7, NRP1, TLR4, KRABD2, ANO8, RRAGD, AKAP9, MEGF9, GLYCTK, FBN2, ANK3, MBP, IL1B, WNT7B, SNX9, RAB38
